Paper: PMC5517040 (part 27 of 40)
Gene lists read by software from the paper's tables and supplementary files (Rummagene). Names were converted to human gene symbols, whatever the organism studied; row order is not kept.

Column: pcbi.1005633.s012.xlsx-Table_S10-Unnamed_258
Caption: There are 82 stage III samples (Table 1), from which 82 sDNBs were identified (**S10 Table**)  The genes of sDNB of every sample in stage III for THCA.(XLSX)  Click here for additional data file
Genes (11): GBX2, FN1, RIN1, CSF2, ITGA2, GALNT13, IGFL2, LIPH, CTSC, JPH3, FAXC

Column: pcbi.1005633.s012.xlsx-Table_S10-Unnamed_259
Caption: There are 82 stage III samples (Table 1), from which 82 sDNBs were identified (**S10 Table**)  The genes of sDNB of every sample in stage III for THCA.(XLSX)  Click here for additional data file
Genes (11): TACSTD2, EPHB3, ST8SIA2, SPTBN2, SAA2, SDK1, INAVA, ASPHD1, EPHX3, CHAT, C1QL1

Column: pcbi.1005633.s012.xlsx-Table_S10-Unnamed_260
Caption: There are 82 stage III samples (Table 1), from which 82 sDNBs were identified (**S10 Table**)  The genes of sDNB of every sample in stage III for THCA.(XLSX)  Click here for additional data file
Genes (11): MFAP2, EPHX3, TRIM29, SPANXB1, EDNRA, ST6GALNAC5, ACTBL2, EMILIN2, KRT19, TMPRSS6, KCNN4

Column: pcbi.1005633.s012.xlsx-Table_S10-Unnamed_261
Caption: There are 82 stage III samples (Table 1), from which 82 sDNBs were identified (**S10 Table**)  The genes of sDNB of every sample in stage III for THCA.(XLSX)  Click here for additional data file
Genes (12): LDLRAD4, TFPI2, COL10A1, ADAMTS14, DPP4, ADCY8, SLC6A14, DHRS3, SPTBN2, CD109, MYOM3, IL1A

Column: pcbi.1005633.s012.xlsx-Table_S10-Unnamed_262
Caption: There are 82 stage III samples (Table 1), from which 82 sDNBs were identified (**S10 Table**)  The genes of sDNB of every sample in stage III for THCA.(XLSX)  Click here for additional data file
Genes (12): CHST6, ASPHD1, MAPK13, HMOX1, ACTBL2, SHF, LY6D, EPHB3, AMPH, MMP7, C1QTNF12, FXYD3

Column: pcbi.1005633.s012.xlsx-Table_S10-Unnamed_263
Caption: There are 82 stage III samples (Table 1), from which 82 sDNBs were identified (**S10 Table**)  The genes of sDNB of every sample in stage III for THCA.(XLSX)  Click here for additional data file
Genes (11): PERM1, CLDN10, GDF15, TACSTD2, SEZ6L2, MMP10, IGFL1, SLC30A3, PPDPFL, AMIGO2, SFN

Column: pcbi.1005633.s012.xlsx-Table_S10-Unnamed_264
Caption: There are 82 stage III samples (Table 1), from which 82 sDNBs were identified (**S10 Table**)  The genes of sDNB of every sample in stage III for THCA.(XLSX)  Click here for additional data file
Genes (10): GRHL3, SPDEF, SPTBN2, CSF2, CDH3, SYT12, ESPN, HCN4, ARSL, GALNT5

Column: pcbi.1005633.s012.xlsx-Table_S10-Unnamed_265
Caption: There are 82 stage III samples (Table 1), from which 82 sDNBs were identified (**S10 Table**)  The genes of sDNB of every sample in stage III for THCA.(XLSX)  Click here for additional data file
Genes (11): NT5C1A, HMGA2, SP8, EN1, GJB3, BNC1, PERP, L1CAM, EPHB3, ADAMTS14, PODNL1

Column: pcbi.1005633.s012.xlsx-Table_S10-Unnamed_266
Caption: There are 82 stage III samples (Table 1), from which 82 sDNBs were identified (**S10 Table**)  The genes of sDNB of every sample in stage III for THCA.(XLSX)  Click here for additional data file
Genes (11): MSMB, NPTX2, MMP11, ABCA12, PROS1, SPAG4, MRC2, KCNS3, LYPD3, SERPINA1, GJA4

Column: pcbi.1005633.s012.xlsx-Table_S10-Unnamed_267
Caption: There are 82 stage III samples (Table 1), from which 82 sDNBs were identified (**S10 Table**)  The genes of sDNB of every sample in stage III for THCA.(XLSX)  Click here for additional data file
Genes (10): ST6GALNAC5, TMEM92, PDZRN3, SLC18A3, RAI14, SLC34A2, CST1, KLHL41, LZTS1, LAMP5

Column: pcbi.1005633.s012.xlsx-Table_S10-Unnamed_268
Caption: There are 82 stage III samples (Table 1), from which 82 sDNBs were identified (**S10 Table**)  The genes of sDNB of every sample in stage III for THCA.(XLSX)  Click here for additional data file
Genes (11): GPC1, LIPH, SLC8A2, CACNG4, FN1, S100A6, EPHX3, TCN1, B3GNT3, MYBPH, LGR5

Column: pcbi.1005633.s012.xlsx-Table_S10-Unnamed_269
Caption: There are 82 stage III samples (Table 1), from which 82 sDNBs were identified (**S10 Table**)  The genes of sDNB of every sample in stage III for THCA.(XLSX)  Click here for additional data file
Genes (11): PROS1, PLPPR5, CDH3, GOLT1A, ZNF560, GJB3, HRH1, RNF175, BMP1, PSAPL1, KCNJ2

Column: pcbi.1005633.s012.xlsx-Table_S10-Unnamed_270
Caption: There are 82 stage III samples (Table 1), from which 82 sDNBs were identified (**S10 Table**)  The genes of sDNB of every sample in stage III for THCA.(XLSX)  Click here for additional data file
Genes (7): GABRB2, COL6A1, SPRR1B, TMEM92, DCSTAMP, TMPRSS4, GRHL3

Column: pcbi.1005633.s012.xlsx-Table_S10-Unnamed_271
Caption: There are 82 stage III samples (Table 1), from which 82 sDNBs were identified (**S10 Table**)  The genes of sDNB of every sample in stage III for THCA.(XLSX)  Click here for additional data file
Genes (7): FNDC4, EPHB3, APCDD1, ADAMTS7, CYP2S1, LAMB3, CSF2

Column: pcbi.1005633.s012.xlsx-Table_S10-Unnamed_272
Caption: There are 82 stage III samples (Table 1), from which 82 sDNBs were identified (**S10 Table**)  The genes of sDNB of every sample in stage III for THCA.(XLSX)  Click here for additional data file
Genes (9): RHBDD2, KLK7, PTP4A3, S100B, PLAU, LY6D, IGFBP6, LAMB3, RASGRF1

Column: pcbi.1005633.s012.xlsx-Table_S10-Unnamed_273
Caption: There are 82 stage III samples (Table 1), from which 82 sDNBs were identified (**S10 Table**)  The genes of sDNB of every sample in stage III for THCA.(XLSX)  Click here for additional data file
Genes (10): EPPK1, TINCR, ALOX12B, ARHGAP19, ST6GALNAC5, ITGA3, CFI, FN1, KLK10, STRA6

Column: pcbi.1005633.s012.xlsx-Table_S10-Unnamed_274
Caption: There are 82 stage III samples (Table 1), from which 82 sDNBs were identified (**S10 Table**)  The genes of sDNB of every sample in stage III for THCA.(XLSX)  Click here for additional data file
Genes (9): STAC, CCL20, LIPH, MTCL3, TPSD1, NOX4, ASPN, TMOD4, B3GNT3

Column: pcbi.1005633.s012.xlsx-Table_S10-Unnamed_275
Caption: There are 82 stage III samples (Table 1), from which 82 sDNBs were identified (**S10 Table**)  The genes of sDNB of every sample in stage III for THCA.(XLSX)  Click here for additional data file
Genes (10): TMPRSS6, ST6GALNAC5, CDA, PHLDA3, PELI1, LAMB3, HRH4, LGALS7B, RAB34, EGFL6

Column: pcbi.1005633.s012.xlsx-Table_S10-Unnamed_276
Caption: There are 82 stage III samples (Table 1), from which 82 sDNBs were identified (**S10 Table**)  The genes of sDNB of every sample in stage III for THCA.(XLSX)  Click here for additional data file
Genes (10): FN1, MAMLD1, PNPLA5, SLC34A2, S100A9, TMPRSS6, CD151, SRPK3, DPP4, TNFSF15

Column: pcbi.1005633.s012.xlsx-Table_S10-Unnamed_277
Caption: There are 82 stage III samples (Table 1), from which 82 sDNBs were identified (**S10 Table**)  The genes of sDNB of every sample in stage III for THCA.(XLSX)  Click here for additional data file
Genes (9): CDH3, CRLF1, MISP, SLC34A2, SAA4, LY6D, GAP43, TFPI2, PSG1

Column: pcbi.1005633.s012.xlsx-Table_S10-Unnamed_278
Caption: There are 82 stage III samples (Table 1), from which 82 sDNBs were identified (**S10 Table**)  The genes of sDNB of every sample in stage III for THCA.(XLSX)  Click here for additional data file
Genes (9): CYP2S1, DCSTAMP, MMP11, KRT14, ADAM12, MAGEE2, FRMD5, TMEM184A, LIPH

Column: pcbi.1005633.s012.xlsx-Table_S10-Unnamed_279
Caption: There are 82 stage III samples (Table 1), from which 82 sDNBs were identified (**S10 Table**)  The genes of sDNB of every sample in stage III for THCA.(XLSX)  Click here for additional data file
Genes (9): MYOZ2, IGFL2, CDKN2B, PPP1R1B, CRH, FABP6, COL5A2, FAM178B, TGFBI

Column: pcbi.1005633.s012.xlsx-Table_S10-Unnamed_280
Caption: There are 82 stage III samples (Table 1), from which 82 sDNBs were identified (**S10 Table**)  The genes of sDNB of every sample in stage III for THCA.(XLSX)  Click here for additional data file
Genes (9): CDH3, MISP, RAPSN, INAVA, PRSS3, AMDHD2, SLC34A2, TMEM92, PTPRU

Column: pcbi.1005633.s012.xlsx-Table_S10-Unnamed_281
Caption: There are 82 stage III samples (Table 1), from which 82 sDNBs were identified (**S10 Table**)  The genes of sDNB of every sample in stage III for THCA.(XLSX)  Click here for additional data file
Genes (9): SERPINA1, PLD3, MYH13, PLPPR3, AGXT, CCN4, TMEM92, HCN4, ANXA8

Column: pcbi.1005633.s012.xlsx-Table_S10-Unnamed_282
Caption: There are 82 stage III samples (Table 1), from which 82 sDNBs were identified (**S10 Table**)  The genes of sDNB of every sample in stage III for THCA.(XLSX)  Click here for additional data file
Genes (9): PROS1, LIPH, KCNQ3, CHAT, XKR5, UGT2B4, LRATD1, PRSS1, PRR32

Column: pcbi.1005633.s012.xlsx-Table_S10-Unnamed_283
Caption: There are 82 stage III samples (Table 1), from which 82 sDNBs were identified (**S10 Table**)  The genes of sDNB of every sample in stage III for THCA.(XLSX)  Click here for additional data file
Genes (9): ITGA11, PPP1R1B, SPTBN2, RIN1, ARSI, ADAMTS12, SLC6A20, RHCG, ZG16B

Column: pcbi.1005633.s012.xlsx-Table_S10-Unnamed_284
Caption: There are 82 stage III samples (Table 1), from which 82 sDNBs were identified (**S10 Table**)  The genes of sDNB of every sample in stage III for THCA.(XLSX)  Click here for additional data file
Genes (6): FSTL3, COL22A1, ASPHD1, FXYD3, PTPRE, SAA2

Column: pcbi.1005633.s012.xlsx-Table_S10-Unnamed_285
Caption: There are 82 stage III samples (Table 1), from which 82 sDNBs were identified (**S10 Table**)  The genes of sDNB of every sample in stage III for THCA.(XLSX)  Click here for additional data file
Genes (8): HGFAC, KCNJ2, COL11A1, PLA2G2E, SACK1A, TMPRSS6, SLC17A2, BPGM

Column: pcbi.1005633.s012.xlsx-Table_S10-Unnamed_286
Caption: There are 82 stage III samples (Table 1), from which 82 sDNBs were identified (**S10 Table**)  The genes of sDNB of every sample in stage III for THCA.(XLSX)  Click here for additional data file
Genes (8): SLPI, RNASE2, CDKN2B, FRMD5, CDH6, CDKN2A, CITED1, GALNT5

Column: pcbi.1005633.s012.xlsx-Table_S10-Unnamed_287
Caption: There are 82 stage III samples (Table 1), from which 82 sDNBs were identified (**S10 Table**)  The genes of sDNB of every sample in stage III for THCA.(XLSX)  Click here for additional data file
Genes (8): AGR2, CRYBG2, ICAM5, SPTBN2, ARPP21, S100A11, DPP4, TMEM132E

Column: pcbi.1005633.s012.xlsx-Table_S10-Unnamed_288
Caption: There are 82 stage III samples (Table 1), from which 82 sDNBs were identified (**S10 Table**)  The genes of sDNB of every sample in stage III for THCA.(XLSX)  Click here for additional data file
Genes (7): IGFL2, NOX4, FAM25A, KCNQ3, TSPAN11, KRT23, KIAA1549L

Column: pcbi.1005633.s012.xlsx-Table_S10-Unnamed_289
Caption: There are 82 stage III samples (Table 1), from which 82 sDNBs were identified (**S10 Table**)  The genes of sDNB of every sample in stage III for THCA.(XLSX)  Click here for additional data file
Genes (7): LEMD1, PCDHGC5, NRGN, SOX11, PPP1R1B, FN1, MMP23B

Column: pcbi.1005633.s012.xlsx-Table_S10-Unnamed_290
Caption: There are 82 stage III samples (Table 1), from which 82 sDNBs were identified (**S10 Table**)  The genes of sDNB of every sample in stage III for THCA.(XLSX)  Click here for additional data file
Genes (7): KRT79, KRT19, APOC3, CPA4, RTL4, EPHB3, AGBL1

Column: pcbi.1005633.s012.xlsx-Table_S10-Unnamed_291
Caption: There are 82 stage III samples (Table 1), from which 82 sDNBs were identified (**S10 Table**)  The genes of sDNB of every sample in stage III for THCA.(XLSX)  Click here for additional data file
Genes (8): CYP2S1, TM4SF4, SPARC, VSIG1, FUT3, ST6GALNAC5, COL5A1, RAB3B

Column: pcbi.1005633.s012.xlsx-Table_S10-Unnamed_292
Caption: There are 82 stage III samples (Table 1), from which 82 sDNBs were identified (**S10 Table**)  The genes of sDNB of every sample in stage III for THCA.(XLSX)  Click here for additional data file
Genes (8): KRT5, SULT4A1, FOXA3, STAP2, FAXC, SAA1, DPP4, CDH3

Column: pcbi.1005633.s012.xlsx-Table_S10-Unnamed_293
Caption: There are 82 stage III samples (Table 1), from which 82 sDNBs were identified (**S10 Table**)  The genes of sDNB of every sample in stage III for THCA.(XLSX)  Click here for additional data file
Genes (8): CDH3, HMGA2, ST6GALNAC5, HCN4, GALE, GJB3, HTRA1, DISP3

Column: pcbi.1005633.s012.xlsx-Table_S10-Unnamed_294
Caption: There are 82 stage III samples (Table 1), from which 82 sDNBs were identified (**S10 Table**)  The genes of sDNB of every sample in stage III for THCA.(XLSX)  Click here for additional data file
Genes (7): PROS1, RAB27B, PROC, MYOT, CRACR2B, EREG, EIF4E1B

Column: pcbi.1005633.s012.xlsx-Table_S10-Unnamed_295
Caption: There are 82 stage III samples (Table 1), from which 82 sDNBs were identified (**S10 Table**)  The genes of sDNB of every sample in stage III for THCA.(XLSX)  Click here for additional data file
Genes (6): NTMT2, TMEM278, RIIAD1, NLRP12, GABRB2, SERPINA12

Column: pcbi.1005633.s012.xlsx-Table_S10-Unnamed_296
Caption: There are 82 stage III samples (Table 1), from which 82 sDNBs were identified (**S10 Table**)  The genes of sDNB of every sample in stage III for THCA.(XLSX)  Click here for additional data file
Genes (6): CRLF2, LRRN4, WNT7A, MMP2, C1QTNF12, ADAMTSL5

Column: pcbi.1005633.s012.xlsx-Table_S10-Unnamed_297
Caption: There are 82 stage III samples (Table 1), from which 82 sDNBs were identified (**S10 Table**)  The genes of sDNB of every sample in stage III for THCA.(XLSX)  Click here for additional data file
Genes (6): TNNI2, KLK7, ANXA13, REEP2, MRGPRX2, IGSF9

Column: pcbi.1005633.s012.xlsx-Table_S10-Unnamed_298
Caption: There are 82 stage III samples (Table 1), from which 82 sDNBs were identified (**S10 Table**)  The genes of sDNB of every sample in stage III for THCA.(XLSX)  Click here for additional data file
Genes (5): FHOD1, CLIP3, FN1, RETN, SEMA3C

Column: pcbi.1005633.s012.xlsx-Table_S10-Unnamed_299
Caption: There are 82 stage III samples (Table 1), from which 82 sDNBs were identified (**S10 Table**)  The genes of sDNB of every sample in stage III for THCA.(XLSX)  Click here for additional data file
Genes (6): MYL11, HLA-DQB2, PRSS1, CLDN10, SPINT1, EDNRA

Column: pcbi.1005633.s012.xlsx-Table_S10-Unnamed_300
Caption: There are 82 stage III samples (Table 1), from which 82 sDNBs were identified (**S10 Table**)  The genes of sDNB of every sample in stage III for THCA.(XLSX)  Click here for additional data file
Genes (6): MRC2, RCN3, PODNL1, VCAN, ADAMTS12, TMPRSS6

Column: pcbi.1005633.s012.xlsx-Table_S10-Unnamed_301
Caption: There are 82 stage III samples (Table 1), from which 82 sDNBs were identified (**S10 Table**)  The genes of sDNB of every sample in stage III for THCA.(XLSX)  Click here for additional data file
Genes (5): ICAM4, RXRG, KLK6, SLC36A2, LCN2

Column: pcbi.1005633.s012.xlsx-Table_S10-Unnamed_302
Caption: There are 82 stage III samples (Table 1), from which 82 sDNBs were identified (**S10 Table**)  The genes of sDNB of every sample in stage III for THCA.(XLSX)  Click here for additional data file
Genes (6): C1QTNF6, CLCN1, CDC25B, FAP, PNPLA5, S100A4

Column: pcbi.1005633.s012.xlsx-Table_S10-Unnamed_303
Caption: There are 82 stage III samples (Table 1), from which 82 sDNBs were identified (**S10 Table**)  The genes of sDNB of every sample in stage III for THCA.(XLSX)  Click here for additional data file
Genes (6): NRAP, CD1A, FXYD3, IL36RN, EPHX3, PCDHB14

Column: pcbi.1005633.s012.xlsx-Table_S10-Unnamed_304
Caption: There are 82 stage III samples (Table 1), from which 82 sDNBs were identified (**S10 Table**)  The genes of sDNB of every sample in stage III for THCA.(XLSX)  Click here for additional data file
Genes (5): RAET1G, CALB2, FAP, SPOCD1, LIPH

Column: pcbi.1005633.s012.xlsx-Table_S10-Unnamed_305
Caption: There are 82 stage III samples (Table 1), from which 82 sDNBs were identified (**S10 Table**)  The genes of sDNB of every sample in stage III for THCA.(XLSX)  Click here for additional data file
Genes (5): FUT2, SERPINC1, GJB3, DMBX1, ST8SIA2

Column: pcbi.1005633.s012.xlsx-Table_S10-Unnamed_306
Caption: There are 82 stage III samples (Table 1), from which 82 sDNBs were identified (**S10 Table**)  The genes of sDNB of every sample in stage III for THCA.(XLSX)  Click here for additional data file
Genes (6): MFGE8, CDC42EP1, SYT8, CDH3, GPR153, CASQ1

Column: pcbi.1005633.s012.xlsx-Table_S10-Unnamed_307
Caption: There are 82 stage III samples (Table 1), from which 82 sDNBs were identified (**S10 Table**)  The genes of sDNB of every sample in stage III for THCA.(XLSX)  Click here for additional data file
Genes (5): TIMP1, SERPINA6, NTM, LIPH, ECE1

Column: pcbi.1005633.s012.xlsx-Table_S10-Unnamed_308
Caption: There are 82 stage III samples (Table 1), from which 82 sDNBs were identified (**S10 Table**)  The genes of sDNB of every sample in stage III for THCA.(XLSX)  Click here for additional data file
Genes (6): CEACAM6, CDH11, CLDN10, SFN, ZFYVE19, BNC1

Column: pcbi.1005633.s012.xlsx-Table_S10-Unnamed_309
Caption: There are 82 stage III samples (Table 1), from which 82 sDNBs were identified (**S10 Table**)  The genes of sDNB of every sample in stage III for THCA.(XLSX)  Click here for additional data file
Genes (6): APOBEC2, TPSB2, CDSN, CATSPER1, EPHB3, STRA6

Column: pcbi.1005633.s012.xlsx-Table_S10-Unnamed_310
Caption: There are 82 stage III samples (Table 1), from which 82 sDNBs were identified (**S10 Table**)  The genes of sDNB of every sample in stage III for THCA.(XLSX)  Click here for additional data file
Genes (6): CGB7, RIN1, WDR46, CACNA1S, PRR15, ESPN

Column: pcbi.1005633.s012.xlsx-Table_S10-Unnamed_311
Caption: There are 82 stage III samples (Table 1), from which 82 sDNBs were identified (**S10 Table**)  The genes of sDNB of every sample in stage III for THCA.(XLSX)  Click here for additional data file
Genes (5): TMEM255A, CDH17, KRTAP10-12, TRIM46, HMCN1

Column: pcbi.1005633.s012.xlsx-Table_S10-Unnamed_312
Caption: There are 82 stage III samples (Table 1), from which 82 sDNBs were identified (**S10 Table**)  The genes of sDNB of every sample in stage III for THCA.(XLSX)  Click here for additional data file
Genes (5): CST5, PI3, MMP13, PDZK1IP1, IVL

Column: pcbi.1005633.s012.xlsx-Table_S10-Unnamed_314
Caption: There are 82 stage III samples (Table 1), from which 82 sDNBs were identified (**S10 Table**)  The genes of sDNB of every sample in stage III for THCA.(XLSX)  Click here for additional data file
Genes (5): KANK4, AGRP, KRT15, TDO2, CLDN10

Column: pcbi.1005633.s012.xlsx-Table_S10-Unnamed_316
Caption: There are 82 stage III samples (Table 1), from which 82 sDNBs were identified (**S10 Table**)  The genes of sDNB of every sample in stage III for THCA.(XLSX)  Click here for additional data file
Genes (5): COL1A2, MYRF, GALNT5, ELOVL3, VGLL1

Column: pcbi.1005633.s012.xlsx-Table_S10-Unnamed_317
Caption: There are 82 stage III samples (Table 1), from which 82 sDNBs were identified (**S10 Table**)  The genes of sDNB of every sample in stage III for THCA.(XLSX)  Click here for additional data file
Genes (5): MMP11, MYOD1, PROC, MAL, SDC1

Column: pcbi.1005633.s012.xlsx-Table_S10-Unnamed_320
Caption: There are 82 stage III samples (Table 1), from which 82 sDNBs were identified (**S10 Table**)  The genes of sDNB of every sample in stage III for THCA.(XLSX)  Click here for additional data file
Genes (5): F2RL2, SYT12, ZSCAN4, REEP2, MS4A2

Column: pcbi.1005633.s012.xlsx-Table_S10-Unnamed_321
Caption: There are 82 stage III samples (Table 1), from which 82 sDNBs were identified (**S10 Table**)  The genes of sDNB of every sample in stage III for THCA.(XLSX)  Click here for additional data file
Genes (5): NGEF, KLK7, ACTA1, CATSPERQ, PCSK1N

Column: pcbi.1005633.s012.xlsx-Table_S10-Unnamed_322
Caption: There are 82 stage III samples (Table 1), from which 82 sDNBs were identified (**S10 Table**)  The genes of sDNB of every sample in stage III for THCA.(XLSX)  Click here for additional data file
Genes (5): HCAR2, CXCL5, MS4A8, PROC, CXCL17

Column: pcbi.1005633.s012.xlsx-Table_S10-Unnamed_325
Caption: There are 82 stage III samples (Table 1), from which 82 sDNBs were identified (**S10 Table**)  The genes of sDNB of every sample in stage III for THCA.(XLSX)  Click here for additional data file
Genes (5): IVL, LRG1, EEF1A2, ALPL, PRMT8

Column: pcbi.1005633.s012.xlsx-Table_S10-Unnamed_326
Caption: There are 82 stage III samples (Table 1), from which 82 sDNBs were identified (**S10 Table**)  The genes of sDNB of every sample in stage III for THCA.(XLSX)  Click here for additional data file
Genes (5): VCAN, ROBO2, FOLH1, SERPINB3, ALOX15B

Column: pcbi.1005633.s012.xlsx-Table_S10-Unnamed_328
Caption: There are 82 stage III samples (Table 1), from which 82 sDNBs were identified (**S10 Table**)  The genes of sDNB of every sample in stage III for THCA.(XLSX)  Click here for additional data file
Genes (5): SUGCT, SCEL, MEIS3, TINCR, CAV3

Column: pcbi.1005633.s012.xlsx-Table_S10-Unnamed_330
Caption: There are 82 stage III samples (Table 1), from which 82 sDNBs were identified (**S10 Table**)  The genes of sDNB of every sample in stage III for THCA.(XLSX)  Click here for additional data file
Genes (5): VTCN1, ATP10B, PLEKHN1, LILRA2, CA7

Column: pcbi.1005633.s012.xlsx-Table_S10-Unnamed_331
Caption: There are 82 stage III samples (Table 1), from which 82 sDNBs were identified (**S10 Table**)  The genes of sDNB of every sample in stage III for THCA.(XLSX)  Click here for additional data file
Genes (5): LAD1, ICAM5, AEBP1, VTCN1, CD164L2

Column: pcbi.1005633.s012.xlsx-Table_S10-Unnamed_332
Caption: There are 82 stage III samples (Table 1), from which 82 sDNBs were identified (**S10 Table**)  The genes of sDNB of every sample in stage III for THCA.(XLSX)  Click here for additional data file
Genes (5): DEFB1, CSF2, TPSB2, CPXCR1, NETO1

Column: pcbi.1005633.s012.xlsx-Table_S10-Unnamed_334
Caption: There are 82 stage III samples (Table 1), from which 82 sDNBs were identified (**S10 Table**)  The genes of sDNB of every sample in stage III for THCA.(XLSX)  Click here for additional data file
Genes (5): TMT1B, ARSI, ANKRD23, B3GNT3, CCL11

Column: pcbi.1005633.s012.xlsx-Table_S10-Unnamed_335
Caption: There are 82 stage III samples (Table 1), from which 82 sDNBs were identified (**S10 Table**)  The genes of sDNB of every sample in stage III for THCA.(XLSX)  Click here for additional data file
Genes (5): CST2, CTSG, HMGA2, ENC1, ADORA1

Column: pcbi.1005633.s012.xlsx-Table_S10-Unnamed_336
Caption: There are 82 stage III samples (Table 1), from which 82 sDNBs were identified (**S10 Table**)  The genes of sDNB of every sample in stage III for THCA.(XLSX)  Click here for additional data file
Genes (5): PCSK9, CD1B, SULT2B1, KLK7, AHNAK2

Column: pcbi.1005633.s012.xlsx-Table_S10-Unnamed_337
Caption: There are 82 stage III samples (Table 1), from which 82 sDNBs were identified (**S10 Table**)  The genes of sDNB of every sample in stage III for THCA.(XLSX)  Click here for additional data file
Genes (5): RIN1, MYOG, SLC6A20, CACNG4, TMEM54

Column: pcbi.1005633.s012.xlsx-Table_S10-Unnamed_339
Caption: There are 82 stage III samples (Table 1), from which 82 sDNBs were identified (**S10 Table**)  The genes of sDNB of every sample in stage III for THCA.(XLSX)  Click here for additional data file
Genes (5): CLEC11A, MMP3, CXCL14, PDLIM7, CYP2S1

Column: pcbi.1005633.s012.xlsx-Table_S10-Unnamed_342
Caption: There are 82 stage III samples (Table 1), from which 82 sDNBs were identified (**S10 Table**)  The genes of sDNB of every sample in stage III for THCA.(XLSX)  Click here for additional data file
Genes (5): KRT17, EGFL6, TPSB2, TMPRSS6, SPRR1B

Column: pcbi.1005633.s012.xlsx-Table_S10-Unnamed_343
Caption: There are 82 stage III samples (Table 1), from which 82 sDNBs were identified (**S10 Table**)  The genes of sDNB of every sample in stage III for THCA.(XLSX)  Click here for additional data file
Genes (5): SLPI, AGT, S100A13, CEACAM6, TGFBI

Column: pcbi.1005633.s012.xlsx-Table_S10-Unnamed_344
Caption: There are 82 stage III samples (Table 1), from which 82 sDNBs were identified (**S10 Table**)  The genes of sDNB of every sample in stage III for THCA.(XLSX)  Click here for additional data file
Genes (5): MYBPC1, CDH15, VTCN1, MMP7, COL7A1

Column: pcbi.1005633.s012.xlsx-Table_S10-Unnamed_346
Caption: There are 82 stage III samples (Table 1), from which 82 sDNBs were identified (**S10 Table**)  The genes of sDNB of every sample in stage III for THCA.(XLSX)  Click here for additional data file
Genes (5): FN1, CHIT1, ALOX15B, DRP2, HAO1

Column: pcbi.1005633.s012.xlsx-Table_S10-Unnamed_347
Caption: There are 82 stage III samples (Table 1), from which 82 sDNBs were identified (**S10 Table**)  The genes of sDNB of every sample in stage III for THCA.(XLSX)  Click here for additional data file
Genes (5): KCNJ2, CD1A, CCL7, TNC, SERPINB2

Column: pcbi.1005633.s012.xlsx-Table_S10-Unnamed_348
Caption: There are 82 stage III samples (Table 1), from which 82 sDNBs were identified (**S10 Table**)  The genes of sDNB of every sample in stage III for THCA.(XLSX)  Click here for additional data file
Genes (5): TGFBI, LGALS1, CCR10, TRIM72, PCYT1B

Column: pcbi.1005633.s012.xlsx-Table_S10-Unnamed_350
Caption: There are 82 stage III samples (Table 1), from which 82 sDNBs were identified (**S10 Table**)  The genes of sDNB of every sample in stage III for THCA.(XLSX)  Click here for additional data file
Genes (5): THBS2, S100A4, CCR8, TNNC2, TCAP

Column: pcbi.1005633.s013.xlsx-Table_S11-Unnamed_4
Caption: influenza symptoms, as shown in Fig 3 and S2 Fig. There were 10 sDNBs (**S11 Table**)  sDNB and early-warning signals based on the other threshold.(XLSX)  Click here for additional data file
Genes (9): POLR2K, SAT1, SNX19, SLC68A1, CHIC2, CEBPD, REM1, NFE2L1, AKR1C3

Column: pcbi.1005633.s013.xlsx-Table_S11-Unnamed_5
Caption: influenza symptoms, as shown in Fig 3 and S2 Fig. There were 10 sDNBs (**S11 Table**)  sDNB and early-warning signals based on the other threshold.(XLSX)  Click here for additional data file
Genes (8): UCHL5, MZT2B, RNF13, RNF11, DISC1, HLX, ARPC1A, MR1

Column: pcbi.1005633.s013.xlsx-Table_S11-Unnamed_6
Caption: influenza symptoms, as shown in Fig 3 and S2 Fig. There were 10 sDNBs (**S11 Table**)  sDNB and early-warning signals based on the other threshold.(XLSX)  Click here for additional data file
Genes (9): RAB29, MAGT1, MZT2B, FN1, MRPS18A, SLC52A1, BCL2A1, ADA2, CREM

Column: pcbi.1005633.s013.xlsx-Table_S11-Unnamed_7
Caption: influenza symptoms, as shown in Fig 3 and S2 Fig. There were 10 sDNBs (**S11 Table**)  sDNB and early-warning signals based on the other threshold.(XLSX)  Click here for additional data file
Genes (9): CPEB3, ZNF117, SP1, TNFSF10, COX7C, CAMK1, KYNU, PSMC3IP, COL4A1

Column: pcbi.1005633.s013.xlsx-Table_S11-Unnamed_8
Caption: influenza symptoms, as shown in Fig 3 and S2 Fig. There were 10 sDNBs (**S11 Table**)  sDNB and early-warning signals based on the other threshold.(XLSX)  Click here for additional data file
Genes (9): NDUFB2, EIF2AK2, B2M, TREX1, ASS1, IFI16, IFITM1, CD38, DHX58

Column: pcbi.1005633.s013.xlsx-Table_S11-Unnamed_9
Caption: influenza symptoms, as shown in Fig 3 and S2 Fig. There were 10 sDNBs (**S11 Table**)  sDNB and early-warning signals based on the other threshold.(XLSX)  Click here for additional data file
Genes (9): ITGA4, MAGT1, CXCL10, CPEB3, TIPRL, IFI16, APOB, MR1, ELP5

Column: pcbi.1005633.s013.xlsx-Table_S11-Unnamed_10
Caption: influenza symptoms, as shown in Fig 3 and S2 Fig. There were 10 sDNBs (**S11 Table**)  sDNB and early-warning signals based on the other threshold.(XLSX)  Click here for additional data file
Genes (9): CEP55, HESX1, FBXW2, STIMATE, RPL23, GNS, TREX1, NRN1, SAP30

Column: pcbi.1005633.s013.xlsx-Table_S11-Unnamed_11
Caption: influenza symptoms, as shown in Fig 3 and S2 Fig. There were 10 sDNBs (**S11 Table**)  sDNB and early-warning signals based on the other threshold.(XLSX)  Click here for additional data file
Genes (9): LHFPL2, EREG, PLSCR4, TIPRL, CCL8, COL5A1, RGL1, CCL2, KYNU

Column: pcbi.1005633.s013.xlsx-Table_S11-Unnamed_12
Caption: influenza symptoms, as shown in Fig 3 and S2 Fig. There were 10 sDNBs (**S11 Table**)  sDNB and early-warning signals based on the other threshold.(XLSX)  Click here for additional data file
Genes (9): PIR, BRCA2, ACP2, SCARB2, C6orf62, CTSL, STOML1, TOMM7, TNFAIP3

Column: pcbi.1005633.s013.xlsx-Table_S11-Unnamed_13
Caption: influenza symptoms, as shown in Fig 3 and S2 Fig. There were 10 sDNBs (**S11 Table**)  sDNB and early-warning signals based on the other threshold.(XLSX)  Click here for additional data file
Genes (9): NDUFAF7, DLK1, NRN1, CHCHD2, ATOX1, PRKAG2, CFB, SP140, SCO2

Column: pcbi.1005633.s013.xlsx-Table_S11-Unnamed_14
Caption: influenza symptoms, as shown in Fig 3 and S2 Fig. There were 10 sDNBs (**S11 Table**)  sDNB and early-warning signals based on the other threshold.(XLSX)  Click here for additional data file
Genes (8): BRCA2, APOA1, GASK1B, LHFPL2, MAGT1, LGALS8, CCL8, CXCL10
